Paper: PMC12580200
Source: Rummagene, which extracts columns of genes from supplementary tables. Genes are given as human symbols even where the study used another organism, and not in the table's order.

Column: fsurg-12-1643120.nxml-Table_6-m6A-mediated_genes_and_lncRNA
Genes (9): ARHGAP30, BTG2, DAPK3, HOXA1, KLF1, MAP3K2, MUC3A, RXFP1, WTAP
